Gene lists read by software from the paper's tables and supplementary files (Rummagene). Names were converted to human gene symbols, whatever the organism studied; row order is not kept.

Genes (17): CASS4, DSG2, ECHDC3, FERMT2, HS3ST1, INPP5D, MEF2C, NDUFAF6, NME8, PTK2B, SCIMP, SLC24A4, SORL1, SPPL2A, TREML2, TRIP4, ZCWPW1
Column: tp20142a.nxml--Locus
Caption: of >0.01 in the whole data set were included in the subsequent analyses (Supplementary **Table 1**)  Results for the 19 IGAP SNPs in the Fundació ACE data setDSG2PTK2BSORL1SLC24A4CASS4INPP5DNME8MEF2CFERMT2ZCWPW1TREML2SPPL2AECHDC3NDUFAF6TRIP4ADAMST20SCIMPHS3ST1

Paper: PMC3944635
